Paper: PMC4992173
Gene lists read by software from the paper's tables and supplementary files (Rummagene). Names were converted to human gene symbols, whatever the organism studied; row order is not kept.

Column: ncomms12470-s5.xlsx-Supplementary_Data_4-Unnamed_2
Caption: Supplementary Data 4Proteomic analysis of upregulated and downregulates protein following treatmetn with rosiglitazone, T0070907 or deoxyelephantopin
Genes (43): ALDH3B1, ARHGAP17, ARMCX3, CERT1, CROT, CTBP2, DDX21, FNTA, GID8, GIPC2, GIT2, GSTA1, GSTA2, GSTM3, HIGD1A, IREB2, ITGB4, LDHD, LDLR, LIPA, MARCHF5, MGMT, MYO15B, NOP9, OAS1, OGDHL, PANK4, PHPT1, PSIP1, RAB5B, RBP4, RRS1, SAMHD1, SCAMP3, SETDB1, SLC26A3, SLC39A14, STK4, SURF6, TGOLN2, TPD52L1, TTR, VPS52

Column: ncomms12470-s3.xlsx-Supplementary_Data_2-Unnamed_2
Caption: Supplementary Data 2List of proteins identified in competitive profiling using deoxyelephantopin pretreatement followed by probe 24c in live cells
Genes (11): CBS, CSTB, CTTN, FLYWCH2, GRHPR, HGH1, HMOX2, NUP54, SEC24C, TXNDC12, ZNF346

Column: ncomms12470-s2.xlsx-Supplementary_Data_1-Unnamed_2
Caption: Supplementary Data 1List of proteins enriched by probe 24c and SILAC ratio of deoxyelephantopin competion
Genes (1435): AAAS, AARS1, ABAT, ABCD3, ABCF1, ABCF3, ABHD12, ABHD16A, ACAA1, ACAA2, ACACA, ACAD9, ACADSB, ACADVL, ACAT1, ACBD5, ACIN1, ACLY, ACO2, ACOT7, ACOT8, ACOT9, ACOX1, ACSF2, ACSL3, ACTG1, ACTN1, ACTN4, ACTR1A, ACTR1B, ACTR2, ACTR3, ADAR, ADCK1, ADH5, ADK, ADNP, ADPGK, ADRM1, AFDN, AGR2, AHCY, AHNAK, AHSA1, AIFM1, AIMP2, AIP, AK2, AKAP1, AKR1C3, AKT1, ALDH16A1, ALDH18A1, ALDH1B1, ALDH3A2, ALDH4A1, ALDH5A1, ALDH6A1, ALDH7A1, ALDOA, ALG1, ALG13, ALG2, ALG5, ALKBH5, ANAPC7, ANK3, ANP32B, ANXA11, ANXA5, ANXA7, ANXA9, AP1B1, AP1G1, AP1M2, AP1S1, AP2A1, AP2B1, AP3B1, AP3M1, APEX1, API5, APOOL, APRT, ARCN1, ARF4, ARF5, ARF6, ARFGEF2, ARFIP2, ARHGAP1, ARHGDIA, ARHGEF1, ARID1A, ARID2, ARL1, ARL3, ARL8A, ARL8B, ARMC1, ARMC10, ARMC6, ARMCX3, ARPC1B, ARPC3, ASMTL, ASNS, ATAD1, ATAD3A, ATG7, ATIC, ATL2, ATL3, ATP13A1, ATP1A1, ATP2A2, ATP2A3, ATP5F1A, ATP5F1B, ATP5F1C, ATP5MK, ATP5PB, ATP5PD, ATP5PO, ATP6V1A, ATP6V1B2, ATP6V1G1, ATP6V1H, ATP9A, ATPAF1, ATXN10, ATXN2L, BAG3, BAG5, BAG6, BAX, BAZ1A, BCAP29, BCAP31, BCAS1, BCAS2, BCLAF1, BDH1, BID, BLVRA, BLVRB, BOD1, BOLA2, BORCS6, BRAT1, BRIX1, BUB3, BZW1, BZW2, C15orf61, C1QBP, C3orf38, C6orf89, C8orf82, CA2, CACYBP, CAD, CALR, CAMLG, CAND1, CANT1, CANX, CAP1, CAPN1, CAPNS1, CAPRIN1, CAPZB, CARHSP1, CARM1, CASK, CASP7, CAST, CBS, CBX3, CBX5, CCAR2, CCDC47, CCDC6, CCNT1, CCT2, CCT3, CCT4, CCT5, CCT6A, CCT7, CCT8, CD2BP2, CD63, CD9, CDC37, CDC42, CDC42BPG, CDIPT, CDK4, CDK5, CDKN1B, CDS1, CDS2, CELF1, CELSR2, CERS2, CERT1, CFL1, CHCHD3, CHD4, CHERP, CHLSN, CHRAC1, CISD2, CKAP4, CKAP5, CLASP1, CLIC1, CLIC3, CLIC4, CLN3, CLN6, CLNS1A, CLPB, CLPX, CLTA, CLTB, CLTC, CMAS, CMPK1, CNBP, CNOT1, CNOT12, CNP, COG3, COG5, COG7, COG8, COMT, COPA, COPB1, COPB2, COPG1, COPG2, COPS2, COPS3, COPZ1, COQ8B, CORO1B, CORO1C, COXFA4, CPNE1, CPNE3, CPSF3, CPSF6, CPSF7, CPT1A, CPT2, CRABP2, CRIP2, CS, CSDE1, CSE1L, CSK, CSNK1A1, CSRP1, CSTB, CTBP1, CTBP2, CTNNA1, CTNNB1, CTNND1, CTPS1, CTSB, CTSD, CTTN, CUL4B, CUX1, CYB5B, CYB5R1, CYB5R3, CYC1, CYP51A1, CYRIB, DAD1, DAP3, DARS1, DARS2, DAZAP1, DBNL, DCAKD, DCPH1, DCTPP1, DCUN1D1, DCXR, DDB1, DDB2, DDOST, DDX1, DDX17, DDX18, DDX21, DDX24, DDX27, DDX39B, DDX46, DDX5, DDX52, DDX54, DDX56, DDX6, DECR1, DECR2, DEGS2, DEK, DERL1, DHCR7, DHRS13, DHRS4, DHRS7, DHTKD1, DHX15, DHX9, DIAPH1, DIDO1, DLAT, DLD, DNAAF5, DNAJA1, DNAJC1, DNAJC11, DNM1L, DNM2, DNPEP, DOP1B, DPM1, DPM3, DPP3, DPYSL2, DRG2, DSTN, DTYMK, DYNC1H1, DYNC1LI1, DYNLL1, EBP, ECH1, ECHS1, EDC4, EEF1A2, EEF1B2, EEF1D, EEF1G, EEF2, EIF2AK2, EIF2B4, EIF2B5, EIF3A, EIF3B, EIF3D, EIF3E, EIF3F, EIF3G, EIF3L, EIF4A1, EIF4A3, EIF4B, EIF4G1, EIF4G2, EIF5B, EIF6, ELAVL1, ELOC, ELP2, EMD, ENDOD1, ENO1, EPB41L5, EPHX1, EPM2AIP1, EPPK1, EPRS1, EPS8L2, ERAL1, ERGIC1, ERH, ERLIN1, ERMP1, ERO1A, ERP29, ESR1, ESRP1, ESYT1, ESYT2, ETF1, ETFA, ETFB, EVPL, EXD2, EXOC3, EXOC4, EXOC8, EXOSC3, FAF2, FAM120A, FAM241A, FAM8A1, FANCD2, FANCI, FARSB, FASN, FASTKD4, FBL, FBLL1, FBP1, FBXO22, FDFT1, FEN1, FH, FITM2, FKBP4, FKBP8, FLAD1, FLII, FLNA, FLNB, FLOT1, FLOT2, FLYWCH2, FTH1, FTO, FTSJ3, FUBP1, FUBP3, FXR1, G6PD, GADD45GIP1, GAK, GALK1, GAN, GANAB, GAPDH, GAPVD1, GART, GATA3, GATD3, GBF1, GCDH, GCN1, GDI2, GDPD3, GEMIN4, GEMIN5, GET3, GET4, GFM1, GFPT1, GFRA1, GFUS, GGA2, GGCT, GGH, GLB1, GLO1, GLOD4, GLS, GLYR1, GMDS, GMEB2, GMPPA, GMPPB, GMPR2, GMPS, GNA11, GNA13, GNAI2, GNAI3, GNAS, GNB1, GNB2, GNL3, GNPAT, GOLGB1, GOLPH3, GOT2, GPD1L, GPD2, GPI, GPRC5A, GPS1, GREB1, GRHL2, GRHPR, GRPEL1, GRSF1, GSK3A, GSK3B, GSN, GSR, GSTK1, GSTM3, GSTO1, GSTZ1, GTF2H4, GTF2I, GTF3C1, GTF3C2, GTF3C5, GTPBP4, H3C15, H4C1, HACD2, HACD3, HACL2, HADHA, HADHB, HARS2, HAT1, HCCS, HCFC1, HDAC1, HDAC2, HDGF, HDHD3, HDHD5, HDLBP, HEATR1, HEATR6, HGH1, HINT3, HK1, HM13, HMGB1, HMGCL, HMOX2, HNRNPA0, HNRNPA2B1, HNRNPA3, HNRNPAB, HNRNPC, HNRNPD, HNRNPF, HNRNPH1, HNRNPH2, HNRNPK, HNRNPL, HNRNPM, HNRNPR, HNRNPU, HNRNPUL1, HP1BP3, HPRT1, HSD17B10, HSD17B12, HSD17B4, HSDL1, HSDL2, HSP90AA1, HSP90AB1, HSP90B1, HSPA1A, HSPA4, HSPA5, HSPA8, HSPA9, HSPB1, HSPBP1, HSPD1, HSPH1, HTATSF1, HTT, HUWE1, HYOU1, IARS1, IARS2, IDH1, IDH2, IDH3A, IDH3B, ILF2, ILF3, IMMT, IMPDH2, INF2, INPP4B, INPPL1, INTS1, INTS14, INTS3, INTS4, INTS5, IPO4, IPO5, IPO7, IPO9, IQGAP1, IRF2BPL, IRS1, ISOC1, ISOC2, ITGB1, ITGB4, IVD, KARS1, KDELR1, KDM3B, KHDRBS1, KHSRP, KIF5B, KLC1, KPNA1, KPNA2, KPNB1, KRT16, KRT18, KRT19, KRT8, KRT80, L2HGDH, LAGE3, LAMTOR1, LAP3, LAPTM4A, LARP1, LARP4, LARS1, LAS1L, LDAF1, LDHA, LEMD3, LEO1, LGALS1, LGALS3, LMAN2, LMNA, LMNB1, LONP1, LPCAT1, LPCAT4, LRBA, LRPPRC, LRRC41, LRRC59, LRRFIP1, LRSAM1, LSM14B, LSS, LUC7L3, MACROD1, MACROH2A1, MAGED2, MAGT1, MAP2K2, MAP2K3, MAP4, MAPK14, MAPK3, MARCHF5, MARCKS, MAT2A, MATR3, MAVS, MAZ, MBOAT7, MCCC1, MCCC2, MCM2, MCM3, MCM4, MCM5, MCM6, MCM7, MCMBP, MCTS1, MDH1, MDH2, ME1, MECP2, MED23, MEPCE, METTL16, MGME1, MGMT, MGST1, MGST3, MIF, MISP, MKI67, MMS19, MOCS3, MPC2, MPST, MPV17, MREG, MRGBP, MRPL10, MRPL28, MRPL37, MRPL39, MRPL44, MRPL53, MRPS14, MRPS18B, MRPS21, MRPS30, MRPS5, MRPS6, MRPS7, MSH2, MSH6, MT-ND5, MTA2, MTCH1, MTCH2, MTDH, MTHFD1, MTHFD1L, MTHFD2, MTOR, MTX2, MVD, MVK, MYBBP1A, MYH14, MYH9, MYO1B, MYO1C, MYO5C, MYO6, MYOF, NACC1, NAGK, NANS, NAP1L1, NAPA, NAPRT, NASP, NAT10, NAT14, NCAPD2, NCAPH, NCBP1, NCBP2AS2, NCEH1, NCOA3, NDUFA10, NDUFB1, NDUFB8, NDUFS1, NDUFS3, NDUFV1, NELFA, NELFB, NHERF1, NHP2, NIBAN2, NIPBL, NIPSNAP1, NIT2, NMD3, NME1, NME3, NOC4L, NOL3, NOL9, NONO, NOP56, NOP58, NOP9, NOS1AP, NOSIP, NPEPL1, NPEPPS, NPM1, NQO1, NRAS, NRBP1, NSDHL, NSF, NSUN2, NT5C2, NT5DC2, NTMT1, NTPCR, NUBP1, NUBP2, NUCLEOLIN, NUDC, NUDCD1, NUDT16L1, NUMA1, NUP107, NUP153, NUP205, NUP210, NUP54, NUP62, NUP88, NUP93, OAT, OCIAD1, OCIAD2, ODR4, OGA, OGDH, OGFR, OGT, OLA1, OPA1, ORC3, ORC4, ORC5, OTUB1, OTULIN, OXSR1, P4HB, PA2G4, PABPC1, PAICS, PAK4, PAPSS1, PAPSS2, PARD6B, PARK7, PARL, PARN, PARP1, PAXX, PC, PCBP1, PCK2, PCLAF, PCMT1, PCNA, PCYOX1, PCYT1A, PDCD11, PDCD6IP, PDHA1, PDHB, PDIA3, PDIA4, PDIA6, PDK3, PDP1, PDS5A, PDS5B, PDSS2, PDXDC1, PDXK, PEF1, PELP1, PES1, PEX11A, PEX11B, PEX3, PFDN2, PFKFB2, PFKL, PFKM, PFKP, PFN1, PFN2, PGAM5, PGD, PGK1, PGLS, PGR, PGRMC1, PGRMC2, PHB1, PHGDH, PICALM, PIGQ, PIP4K2C, PITRM1, PKM, PKP3, PLEC, PLIN3, PLPBP, PLS1, PML, PMPCA, PMPCB, PNKP, PNO1, PNPO, POLDIP2, POLE3, POLR2A, POLR2B, POP1, POP4, POR, PPA1, PPA2, PPIA, PPIB, PPIF, PPM1G, PPME1, PPOX, PPP1CB, PPP2R1A, PPP2R2A, PPP2R5C, PPP4R2, PRAF2, PRDX1, PRDX2, PRDX3, PRDX4, PRDX5, PRDX6, PREB, PRKAA1, PRKAR1A, PRKAR2A, PRKCI, PRKDC, PRKRA, PRMT1, PRORP, PRPF19, PRPF31, PRPF38B, PRPF4, PRPF40A, PRPF6, PRPF8, PRPSAP1, PSMA4, PSMA5, PSMA7, PSMB1, PSMB2, PSMB3, PSMB5, PSMB6, PSMC1, PSMC2, PSMC3, PSMC4, PSMC5, PSMC6, PSMD1, PSMD12, PSMD13, PSMD14, PSMD2, PSMD3, PSMD4, PSMD5, PSMD6, PSMD8, PSMD9, PSME1, PSME2, PSME3, PSMG1, PTBP1, PTDSS1, PTGES2, PTGES3, PTPA, PTPN1, PTPN11, PTPRF, PTRH2, PURA, PURB, PUS7, PYCR1, PYCR2, PYCR3, PYGB, RAB10, RAB13, RAB14, RAB18, RAB1A, RAB21, RAB22A, RAB27B, RAB31, RAB32, RAB35, RAB43, RAB5A, RAB5B, RAB5C, RAB7A, RAB8A, RABAC1, RABGAP1, RABL6, RACK1, RAD21, RAD50, RAE1, RAI1, RAN, RANBP1, RANBP2, RAP1A, RAP2B, RARS1, RARS2, RB1, RBBP4, RBBP7, RBM14, RBM25, RCC1, RCC2, RCE1, RDH11, RDH13, RDH14, REEP4, REEP5, REEP6, RER1, RETSAT, RFC2, RFC3, RFC5, RHBDD2, RHOA, RHOC, RHOG, RHOT2, RIF1, RMDN3, RNH1, RNPEP, RO60, RPF2, RPL10, RPL10A, RPL11, RPL12, RPL13, RPL14, RPL15, RPL17, RPL18, RPL18A, RPL19, RPL21, RPL22, RPL23, RPL24, RPL27A, RPL28, RPL29, RPL3, RPL30, RPL32, RPL34, RPL38, RPL4, RPL5, RPL6, RPL7, RPL7A, RPL8, RPL9, RPLP1, RPN1, RPN2, RPP30, RPRD2, RPS11, RPS12, RPS14, RPS15A, RPS16, RPS18, RPS2, RPS20, RPS21, RPS23, RPS25, RPS27, RPS27L, RPS28, RPS3, RPS3A, RPS5, RPS6, RPS6KA3, RPS6KB1, RPS8, RPS9, RRBP1, RRM1, RRM2B, RRP1, RRP12, RRP1B, RSF1, RSL1D1, RTCB, RTF2, RTN3, RTN4, RTRAF, RUFY1, RUSF1, RUVBL1, RUVBL2, RXRA, S100A10, S100A11, S100A14, S100A16, SACK1B, SACK1H, SAE1, SAFB2, SAMM50, SAR1A, SARS2, SART3, SCAF11, SCAF4, SCAMP3, SCCPDH, SCFD1, SCPEP1, SCRIB, SCYL1, SCYL2, SDHA, SDHB, SDHC, SDHD, SDR39U1, SDSL, SEC16A, SEC22B, SEC23B, SEC24C, SEC31A, SEC61A1, SEC61B, SEC62, SELENBP1, SEPHS1, SEPHS2, SEPTIN10, SEPTIN5, SEPTIN7, SEPTIN8, SEPTIN9, SERBP1, SERPINB1, SERPINB6, SERPINH1, SF3A3, SF3B1, SF3B3, SF3B6, SFN, SFPQ, SFXN1, SFXN2, SGPL1, SGTA, SH3GLB2, SHMT1, SHMT2, SKP1, SLC1A5, SLC25A1, SLC25A11, SLC25A13, SLC25A22, SLC25A24, SLC25A3, SLC25A40, SLC25A5, SLC25A6, SLC27A2, SLC27A3, SLC27A4, SLC35B2, SLC35E1, SLC39A6, SLC39A7, SLC3A2, SLC44A2, SLC6A14, SLC75A1, SLC7A2, SLC7A5, SMARCA4, SMARCA5, SMC1A, SMC4, SMPD4, SNAPIN, SND1, SNRNP200, SNRNP70, SNRPA1, SNRPC, SNRPD3, SNU13, SNW1, SNX2, SNX27, SNX5, SNX6, SNX8, SPAG9, SPCS2, SPOUT1, SPR, SPTAN1, SPTBN1, SPTBN2, SPTLC1, SQLE, SRI, SRP54, SRP68, SRP9, SRPRA, SRPRB, SRRM2, SRRT, SRSF3, SRSF6, SRSF7, STAG2, STARD10, STAT1, STAT3, STIP1, STK24, STK38, STK39, STOML2, STRBP, STT3A, STT3B, STUB1, STX17, STXBP3, SUCLA2, SUCLG1, SUCLG2, SUGT1, SUN1, SURF4, SVIL, SYMPK, SYNCRIP, SYNE2, SYNGR2, SYTL2, TACO1, TAGLN2, TALDO1, TAMM41, TARDBP, TBC1D10A, TBC1D10B, TBC1D9, TBL2, TBL3, TCEAL4, TCP1, TDRKH, TECR, TEX10, TFAM, THEM6, THOC2, THRAP3, THUMPD1, TIGAR, TIMM44, TIMM50, TIPRL, TJP1, TK1, TKFC, TKT, TLK2, TLN1, TM7SF2, TMA16, TMBIM6, TMCO1, TMED1, TMED10, TMEM11, TMEM126A, TMEM161A, TMEM205, TMEM214, TMEM245, TMEM33, TMEM38B, TMEM64, TMEM97, TMLHE, TMPO, TMT1B, TMX1, TNPO1, TNPO2, TNPO3, TOMM40, TOMM70, TOP1, TOP2B, TOR1A, TPBG, TPD52L2, TPI1, TPM3, TPM4, TPP1, TPR, TRA2B, TRAP1, TRAPPC5, TRIM25, TRIM28, TRIM33, TRIM59, TRIP6, TRIR, TRMT10C, TRNT1, TSFM, TSLIG3A, TSLIG3B, TSN, TSPO, TST, TTN, TUBA1C, TUBB, TUBB3, TUBB4B, TUBB6, TUBB8, TUFM, TXLNA, TXN, TXNDC12, TXNDC5, TXNIP, U2AF1, U2AF2, U2SURP, UBA1, UBA2, UBA5, UBAC2, UBE2I, UBE2L3, UBE2M, UBE2N, UBE2Z, UBR4, UBTF, UBXN4, UFL1, UGCG, UGDH, UGP2, UMPS, UNC45A, UPF1, UQCRC1, UQCRC2, USP10, USP15, USP5, USP7, UTP6, VAPA, VAPB, VARS1, VASP, VAV2, VBP1, VCP, VDAC1, VDAC2, VDAC3, VEZF1, VMA12, VPS18, VPS35, VPS4A, VPS51, VTA1, WARS1, WDR18, WFS1, WRNIP1, XPC, XPO1, XPO5, XRCC5, XRCC6, XRN2, YES1, YLPM1, YTHDC1, YWHAB, YWHAE, YWHAG, YWHAH, YWHAQ, YWHAZ, ZC3HAV1, ZDHHC20, ZFPL1, ZMPSTE24, ZMYND8, ZNF185, ZNF217, ZNF346, ZNF638, ZNF687, ZW10
